Paper: PMC5642524
Source: Rummagene, which extracts columns of genes from supplementary tables. Genes are given as human symbols even where the study used another organism, and not in the table's order.

Column: oncotarget-08-69888.nxml--Gene
Caption: TCGA and correlated clinical covariates of 107 GC patients with those molecular subtypes (Table **4**)  Somatic mutations in each subtypeCasesTP53ACVR1BALKAPCARID1ABCORBRAFCBWD1CCND1CD274CDH1CICCR1CTNNB1EGFRERBB2ERBB3FBXW7FGFR2HLA-BIRF2JAK2KDRKRASLARP4BMDM2MEDAGMLH1MSH2MTORMVKMYCPGM5PIK3CAPTENRHOASMAD4STK11ZBTB20Mutation rate
Genes (19): APC, ARID1A, BCOR, BRAF, CCND1, CDH1, CR1, ERBB2, ERBB3, FBXW7, HLA-B, KRAS, LARP4B, MVK, PGM5, PIK3CA, RHOA, TP53, ZBTB20

Column: oncotarget-08-69888.nxml--Somatic_mutations; oncotarget-08-69888-s002.docx-0-gene_name
Genes (39): ACVR1B, ALK, APC, ARID1A, BCOR, BRAF, CCND1, CD274, CDH1, CIC, CR1, CTNNB1, EGFR, ERBB2, ERBB3, FBXW7, FGFR2, HLA-B, IRF2, JAK2, KDR, KRAS, LARP4B, MDM2, MEDAG, MLH1, MSH2, MTOR, MVK, MYC, PGM5, PIK3CA, PTEN, RHOA, SMAD4, STK11, TP53, ZBTB20, ZNG1A
